Paper: PMC5887543
Gene lists read by software from the paper's tables and supplementary files (Rummagene). Names were converted to human gene symbols, whatever the organism studied; row order is not kept.

Column: EMMM-10-e8163-s002.xls-Tab1_MGH-U3-diff-genes-hgnc_symbol
Caption: depletion in MGH‐U3 and RT112 cells, respectively (adjusted P‐values < 0.05, |log2(FC)| > 0.5; **Dataset EV1**  Dataset EV1  Click here for additional data file
Genes (685): AATF, ABCA12, ABCB1, ABHD4, ACAT2, ACER2, ACSF2, ADCY9, ADGRF4, ADGRG6, ADORA2B, ADSL, AGPAT5, AGRN, AHSA1, ALDH18A1, ALDH1A3, ALDH1B1, ALDH3B1, ALDH5A1, ALG14, ALG8, ALYREF, AMOTL2, ANAPC5, ANKRD13A, ANKRD22, ANLN, ANOS1, ANP32B, ANP32E, APOL2, APOL4, APOO, ARHGAP20, ARHGEF17, ARHGEF28, ARL4A, ARL4C, ARRB1, ASPA, ASPM, ATAD2, ATG4C, ATIC, ATL1, ATP2B4, ATP5MC1, ATP9A, AURKA, BAG2, BAMBI, BATF, BCS1L, BDKRB1, BDKRB2, BLM, BMF, BORA, BPNT2, BRCA1, BRIX1, BTBD16, BTG2, BUB1, BUB1B, BYSL, BZW2, C1R, C5orf34, CA9, CABLES1, CACNA1D, CADM1, CALCOCO1, CAVIN1, CCDC80, CCDC85A, CCDC92, CCNA2, CCNB1, CCND2, CCT2, CCT3, CCT4, CCT5, CCT6A, CCT8, CD55, CDC20, CDC25A, CDC42EP3, CDC6, CDC7, CDCA7, CDCP1, CDKL1, CDKN3, CEACAM6, CEMIP2, CENPA, CENPH, CENPK, CENPV, CEP78, CFD, CGAS, CHAF1A, CHCHD2, CHCHD3, CHD6, CHEK1, CHN2, CHRNA5, CIP2A, CKLF, CLCN7, CMSS1, CMTM7, CNOT9, CNTN1, CNTN3, COL4A4, COX8A, COXFA4L2, CPA6, CROT, CSE1L, CSRNP3, CSTA, CXCL16, CYBRD1, CYP1A1, CYP1B1, CYRIA, CYRIB, DAB2, DAPK1, DARS2, DDIAS, DDX10, DDX21, DEPDC1, DEPDC1B, DEPP1, DHRS2, DIO2, DKC1, DLAT, DLL1, DNA2, DOCK8, DOK4, DOP1B, DRAM1, DSCC1, DSEL, DTL, DTYMK, DUSP6, DYNC1H1, DYRK1B, ECT2, EDA2R, EGR1, EHD2, EIF2A, EIF4EBP1, EIF4H, ELF3, ELF5, ELOVL6, EML4, EMP1, EPB41L1, EPHA4, ERBB2, ERC1, ERCC1, ERP27, ERRFI1, ETS1, ETV4, ETV5, ETV6, EXO1, EXOSC8, EXOSC9, F2RL2, FABP4, FAM111B, FAM174B, FANCD2, FANCI, FARSB, FAT4, FBL, FBLN1, FBXO32, FGD3, FGF13, FGFBP1, FGFR3, FIGNL1, FKBP4, FLCN, FLRT2, FLT3LG, FLVCR2, FN1, FOSL1, FOXM1, FOXN3, FOXP1, FSTL4, FUT8, GAA, GABARAPL1, GALNT14, GART, GATA3, GEMIN5, GINS3, GJB2, GLA, GLIS2, GMPS, GNL2, GNL3, GPD2, GPLD1, GPN3, GPNMB, GPR78, GPSM2, GREB1L, GSDMC, GSN, GTF2A2, H1-2, H1-3, H1-5, H2AC15, H2AC17, H2AC20, H2AC21, H2AC25, H2AC8, H2AZ1, H2BC13, H2BC14, H2BC18, H2BC3, H3C1, H3C10, H3C11, H3C2, H3C7, H3C8, H4C13, H4C2, H4C3, H4C5, H4C9, HAL, HARS1, HAS2, HAUS6, HCAR2, HEATR1, HJURP, HMBS, HMCN1, HMMR, HOXA5, HPRT1, HR, HS6ST3, HSD17B12, HSD17B14, HSPA4L, HSPD1, IARS1, ID2, ID3, IDH3A, IFRD2, IGFBP3, IL1A, IL7R, IMPDH2, INPP4B, IPO4, IPO5, IRF1, ISYNA1, ITGB5, ITGBL1, JDP2, KCND2, KCNK2, KCTD14, KIAA0513, KIAA0586, KIF14, KIF15, KIF23, KIF2C, KIT, KLF9, KLHL23, KLHL24, KLHL4, KLK10, KNSTRN, KPNA2, LAD1, LAMA5, LAMB2, LATS2, LBH, LEPROTL1, LIMCH1, LMAN1, LMNB1, LMO7, LNP1, LONRF3, LRP1, LRP12, LRP8, LRR1, LRRC8B, LRRC8C, LSM2, LURAP1L, LYAR, LYPD1, LYPD6B, MAD2L1, MALL, MAML2, MANF, MAOA, MAP2, MB21D2, MCM10, MCM3, MCM4, MCM6, MCM7, MCM8, MCMBP, MCUB, MDGA1, ME2, METTL3, MFHAS1, MFSD2A, MISP, MLXIP, MMP1, MMP10, MMS22L, MND1, MPHOSPH9, MPPED2, MRPL17, MRPL21, MRPL24, MRPL3, MRPS23, MRPS27, MRTO4, MTFR2, MTHFD1, MTHFD1L, MTHFD2, MTRR, MTUS1, MUC1, MUC20, MVP, MXD4, MYC, MYEOV, MYO5B, MYPN, MZT1, NAALADL2, NAE1, NCAPD3, NCAPG, NCAPG2, NCAPH, NDC1, NDC80, NDUFAF4, NDUFB6, NEIL3, NETO2, NHP2, NIFK, NKRF, NLN, NME1, NOL4L, NOLC1, NOP16, NOTCH1, NPM1, NPNT, NRG1, NUCLEOLIN, NUF2, NUP107, NUP155, NUP205, NUP35, NUP88, NUP93, OCLN, ODC1, OLFM4, OLR1, ORC1, OSR2, OXCT1, PAICS, PAK1IP1, PAPSS2, PARPBP, PBK, PDCD4, PDE3B, PDIA5, PDK2, PDSS1, PHLDA1, PIGW, PIK3IP1, PINK1, PITPNC1, PLA2G2A, PLAC8, PLAT, PLCE1, PLCXD2, PLEK2, PLEKHA7, PLK1, PLK4, PLRG1, PM20D1, POGLUT3, POLA2, POLD2, POLE2, POLR1E, POLR2H, POPDC3, POU2F3, PPARGC1A, PPAT, PPIH, PPM1A, PPM1G, PPP1R15A, PPP1R3B, PPP4R4, PRCP, PRELID1, PRICKLE1, PRMT3, PRMT5, PRODH, PRR11, PRSS22, PRXL2A, PSMB10, PSMG1, PSTPIP2, PTCHD4, PTGES3, PTPN21, PTPRQ, PTPRS, PUM3, PYCR1, RAD18, RAD51C, RAD54B, RAN, RAPGEFL1, RBL1, RFC2, RFC3, RFC4, RHPN2, RIPK4, RNASEH2A, RNF144B, RNF213, ROBO1, ROGDI, RPL12, RPL22L1, RPS4Y1, RPS6, RPS6KA5, RRM2, RTP4, RUVBL1, RUVBL2, S100A14, S100A16, S100A2, SAAL1, SAMD12, SASH1, SASS6, SAT1, SCFD2, SCNN1A, SDHAF3, SEH1L, SELENBP1, SELENOP, SEMA3B, SEMA6D, SERBP1, SERPINE1, SERTAD1, SETD7, SFPQ, SFXN1, SFXN4, SGO1, SGO2, SH3PXD2A, SKA1, SKA3, SLAMF7, SLC12A4, SLC12A6, SLC16A1, SLC16A2, SLC19A1, SLC1A5, SLC20A1, SLC20A2, SLC22A5, SLC25A15, SLC29A3, SLC2A12, SLC2A13, SLC35F2, SLC38A7, SLC43A2, SLC4A4, SLC4A7, SLC7A8, SLC8B1, SLIRP, SLITRK3, SLITRK4, SMPD2, SNRNP40, SNRPA, SOD3, SPC25, SPCS3, SPINK5, SPIRE1, SPRED1, SPRED2, SPTAN1, SPTLC3, SRGAP1, SRGAP2B, SRGAP3, SRM, SSRP1, ST3GAL1, STAMBPL1, STARD13, STAT2, STEAP2, STK39, STX11, STX3, SUSD6, SUV39H1, SYNPO, TACC3, TAPBPL, TBC1D2, TBC1D9, TBX3, TCN1, TCP1, TECPR2, TENM1, TESK2, TEX30, TFRC, TGFA, THSD7A, TIMM10, TIMM21, TIMM8A, TIMM9, TIMP2, TIMP4, TIPIN, TLE1, TLR4, TMC4, TMC7, TMEM154, TMEM229B, TMEM37, TMEM52B, TMPO, TMPRSS4, TMT1A, TMTC3, TNFSF10, TNS3, TOM1L2, TOPBP1, TOR3A, TP53INP1, TP53INP2, TP63, TRAFD1, TRIB3, TRIM22, TRIP13, TSPAN1, TTK, TUBA1C, TUBA4A, TUBG1, TUBGCP4, TXNDC12, TXNDC17, TXNDC5, TXNL4A, TYMS, UBA7, UBE2T, UBXN8, UCK2, UQCC2, URB2, UST, UTP4, VARS1, VDR, VGLL3, VKORC1L1, VPS18, VRK1, VSIG2, VSIR, WDHD1, WDR12, WDR3, WDR76, WNK1, WNT10A, WNT4, XRCC2, XRCC6, XYLT1, ZC3HAV1L, ZFHX3, ZFYVE1, ZFYVE26, ZMAT3, ZNF488, ZSWIM6, ZSWIM8, ZWILCH
